Gene lists read by software from the paper's tables and supplementary files (Rummagene). Names were converted to human gene symbols, whatever the organism studied; row order is not kept.

Genes (6): ATP2A2, CACNA1C, IRX4, MYL7, RYR1, TNNT2
Column: 41598_2018_Article_30537.nxml--Unnamed_0
Caption: CardiopoieticAF cells changed their morphology, becoming more elongated (cell size: 39.5 ± 8.4 × 1**2**)  Cell Positivity (%) of CardiopoieticAF cells before and after differentiationα-MHCα-SAcTnTCx43CACNA1CSERCA2RYRMYL7IRX4

Paper: PMC6089907
